Paper: PMC4060385
Gene lists read by software from the paper's tables and supplementary files (Rummagene). Names were converted to human gene symbols, whatever the organism studied; row order is not kept.

Column: ar4555-S3.xls-Gene_Sets-Unnamed_1
Caption: activation (M1) with lipopolysaccharide (LPS) and IFNγ versus alternative activation (M2) with IL-4 and IL-1**3**  Additional file 3: Table S1List of genes utilized in gene set enrichment analyses  Click here for file
Genes (1028): ABCC2, ABCC9, ABCG2, ABTB2, ACIN1, ACOT13, ACSL3, ACSL5, ACSL6, ACTA2, ACTN4, ADAM28, ADAMTS2, ADCY4, ADGRE2, ADGRE3, ADGRF5, ADGRG5, ADGRL4, ADORA2A, AFAP1L1, AFAP1L2, AFF3, AHNAK, AK4, ALG5, AMPD1, AMPD3, ANKIB1, ANKRD22, ANO2, ANTXR2, ANXA1, ANXA3, AP1AR, APBB1, APOBEC3D, APOC1, APOL1, APOL2, APOL3, AQP1, AQP9, ARAP3, ARFGAP3, ARHGAP12, ARHGAP23, ARHGAP25, ARHGEF1, ARID3B, ARRDC4, ASAP2, ASPHD2, ASPM, ASPN, ATAD2, ATF6B, ATG9B, ATP1B1, ATP5MC3, ATP6V0A2, AURKA, AVPI1, B3GALT2, B3GALT5, B4GALT5, BACH1, BANK1, BASP1, BATF3, BBC3, BCAS4, BCKDK, BCL11A, BCL11B, BCL2A1, BCL7A, BET1, BIN2, BLK, BLNK, BLOC1S5, BMAL2, BMP2K, BMP6, BMP8B, BRIP1, BTC, C11orf52, C1orf54, C5AR1, C5orf15, CALCRL, CALHM6, CALML3, CAMK1D, CAMK4, CARD14, CARD16, CASP1, CASP4, CASP5, CASP7, CAT, CAVIN3, CBX6, CCDC127, CCDC3, CCL1, CCL18, CCL19, CCL20, CCL22, CCL23, CCL26, CCL3L3, CCL4, CCL8, CCN2, CCNA1, CCNA2, CCNB1, CCNB2, CCND1, CCR5, CCR6, CCR7, CCRL2, CD19, CD2, CD244, CD274, CD300LF, CD34, CD3D, CD3E, CD3G, CD40, CD44, CD48, CD5, CD6, CD7, CD72, CD79A, CD79B, CD83, CD86, CD8A, CD8B, CD93, CD96, CDC14C, CDC42EP1, CDC42EP2, CDC42EP3, CDCA2, CDCA5, CDH11, CDH5, CDK1, CDYL2, CEACAM1, CEBPA, CELF1, CENPK, CERS6, CES5A, CFAP418, CFB, CFH, CGNL1, CGRRF1, CHCHD7, CHD9, CHDH, CHST15, CHST2, CIBAR1, CILP, CIMAP1B, CISH, CITED2, CKAP4, CKB, CKS2, CLDN23, CLEC2D, CLSTN1, CLSTN3, CMPK1, CMPK2, CMTM3, CNTN2, COL13A1, COL15A1, COL18A1, COL1A2, COL3A1, COL4A1, COL4A2, COL8A1, COLGALT2, CORO6, COX11, COXFA4L3, CPAMD8, CPNE5, CPOX, CREB3, CRIM1, CRTAP, CSF3, CSNK1E, CSPG4, CSTA, CTLA4, CTNNA1, CTNNAL1, CTSC, CTSH, CTSL, CTSV, CTSZ, CXCL11, CXCL13, CXCL14, CXCL16, CXCL2, CXCL3, CXCL8, CXCR5, CXCR6, CYB5R3, CYP1B1, CYP3A4, CYP3A5, CYP3A7, CYTH1, DBF4, DCBLD1, DCTN1, DCUN1D3, DCUN1D5, DDIT4, DDO, DDOST, DECR1, DEF6, DENND5A, DEPDC1, DERL3, DESI1, DGKA, DHX33, DHX38, DHX58, DIAPH1, DIP2C, DKK2, DLL1, DNAH8, DNAJB1, DNAJB9, DOCK10, DPYSL2, DRAM1, DTNB, DUSP16, DUSP2, DUSP4, DUSP6, DYNLT1, EAF1, EAF2, EBI3, ECM1, ECSCR, EDEM2, EDN1, EEF2K, EFNB2, EGLN3, EHD1, EIF2AK3, ELAVL4, ELK3, ELL2, ELMO2, ELOVL7, EMB, EMCN, EME1, EMILIN3, ENG, EPAS1, EPS8L2, EPSTI1, ERBB4, ERCC1, ERG, ERI1, ERN1, ESM1, ETNK1, ETS2, EVL, EZR, F3, FABP4, FADS1, FADS2, FAM107A, FAM110B, FAM124A, FAM149A, FAM167B, FAM219B, FAM241A, FAM43B, FAM89A, FANCA, FARSB, FBH1, FBN1, FBXW10B, FBXW4, FCGR3B, FCN1, FCN2, FCRL1, FCRL2, FCRL5, FCRLA, FGL2, FHL1, FKBP11, FLI1, FLT1, FN1, FOXF2, FOXN3, FOXQ1, FRMD7, FSCB, FSTL1, FUT4, G0S2, GARIN1B, GATA3, GBE1, GBP1, GBP2, GBP4, GBP5, GCA, GCH1, GCN1, GGT5, GIMAP1, GIMAP2, GIMAP6, GJB2, GKN1, GLB1L3, GLIS3, GMIP, GMPS, GNG11, GNG2, GNG7, GNGT2, GNPTAB, GPATCH4, GPM6A, GPR15, GPR68, GPR84, GPRC5D, GPSM3, GRAP, GSDME, GTPBP4, GUCD1, GZMK, HADH, HADHA, HADHB, HAUS1, HCAR3, HCK, HDGF, HDGFL3, HEATR9, HECW2, HEPACAM, HEY2, HFE, HIVEP2, HK2, HK3, HLA-A, HLA-DOA, HLA-F, HLA-G, HMCES, HMGB1, HMMR, HNRNPUL1, HOMER3, HOXD9, HPSE, HS6ST2, HSP90B1, HSPA13, HSPB1, HUWE1, ICAM2, ICOS, ID1, IDH3A, IDO1, IDO2, IER3, IER5, IFI44, IFI6, IFITM1, IFNB1, IFRD1, IFT80, IGFBP3, IGFBP4, IGFBP7, IGL, IKZF2, IL10RA, IL15, IL15RA, IL17F, IL17RB, IL1A, IL1B, IL22, IL22RA2, IL2RA, IL3RA, IL6, IL9, INHBA, INPP4B, INPP5D, INSIG2, IPCEF1, IQSEC1, IRAG2, IRAK3, IRF1, IRF8, ISG20, ISLR2, ITGA4, ITGAL, ITGB2, ITGB3, ITGB8, ITPRIPL2, ITSN2, JADE1, JAG1, JAK2, JCAD, JOSD1, JUN, KANK3, KCNE3, KCNH6, KCNJ2, KCNK10, KCNK6, KDM1B, KDM4D, KDM5D, KDR, KIF14, KITLG, KLF2, KLF6, KLHL14, KLK10, KLRD1, KRT18, KRTAP4-5, KSR2, LACC1, LAG3, LAMA1, LAMA4, LAMB1, LAMB2, LCK, LDLRAP1, LEF1, LEPROTL1, LGALS9C, LGI4, LILRB1, LIMD1, LIMD2, LIMK2, LIPA, LITAF, LLGL2, LMNB1, LONP1, LRP12, LRP2BP, LRP4, LRPAP1, LRRC42, LRRC61, LRRC8C, LRRN3, LSS, LST1, LTBP4, LUC7L, LY75, LZTFL1, MAB21L3, MAGEB3, MAN1A1, MANEA, MANEAL, MAOA, MAP2K1, MAP3K4, MAP3K5, MAPK13, MAPKAP1, MARCKS, MARK4, MAZ, MBOAT2, MCAM, MCEMP1, MCOLN2, MCTP1, ME3, MED10, MEF2C, MELK, MEST, MET, METRNL, METTL22, MFGE8, MFNG, MGLL, MGP, MICOS13, MIS18A, MKI67, MMGT1, MMP1, MMP14, MMRN2, MNDA, MOGAT1, MPZL1, MREG, MRPL21, MRPL55, MS4A1, MS4A4A, MSANTD3, MSN, MSTO1, MT-ND6, MT1A, MT1B, MT1E, MT1F, MT1M, MT1X, MTF1, MTFR2, MTHFD1L, MTHFS, MTMR1, MTX1, MUSTN1, MYCT1, MYDGF, MYH15, MYO18A, MYO1B, MYO1F, MYO1G, MYOC, MYOF, MZB1, NAGK, NAMPT, NANP, NBPF15, NCOA7, NCOR2, NCS1, NDFIP2, NEK6, NEURL3, NFE2L1, NFE2L2, NFKB1, NFKBIA, NFKBIE, NFKBIZ, NFXL1, NGLY1, NIBAN3, NID1, NID2, NKIRAS2, NLRC5, NLRP3, NLRP7, NOCT, NOD2, NOG, NOS3, NOTCH3, NOTCH4, NR3C1, NRIP2, NRP1, NRP2, NSMCE3, NTMT1, NUDC, NUDCD1, NUF2, NXPE3, OGFRL1, OPTN, OSBPL10, OSM, OSMR, OTUD1, OXNAD1, PABPC3, PAG1, PAICS, PALLD, PALM2AKAP2, PARP8, PAX5, PBDC1, PBOV1, PCDH12, PCDH17, PCM1, PCOLCE2, PDE4B, PDGFC, PDGFRB, PDIA4, PEBP1, PERP, PFAS, PFDN6, PFKFB3, PGLS, PGM3, PHLDA2, PIEZO2, PIF1, PIK3IP1, PIK3R6, PIM1, PIWIL4, PKD1, PLA2G12B, PLAAT2, PLAC8, PLAGL2, PLCD3, PLCXD1, PLEK, PLEKHO2, PLGRKT, PLK2, PLK3, PLOD3, PLP2, PLPP1, PLPP3, PLPP5, PLXDC2, PMAIP1, PNOC, PNRC1, POFUT3, POSTN, POU2AF1, PPIC, PPOX, PPP1R3C, PPP2R1B, PPP2R2A, PPP3CC, PRC1, PRDM15, PRELP, PRF1, PRKCB, PRND, PRNP, PROP1, PRR11, PRR16, PSMB10, PSMB9, PSME2, PSTPIP2, PTGER4, PTGIR, PTGS2, PTMA, PTPRB, PTPRCAP, PTPRE, PVRIG, QPCT, QRSL1, QSOX1, RAB20, RAB24, RAB7A, RABGAP1L, RAD51AP1, RADIL, RALGPS2, RAPGEF3, RAPGEF5, RASAL2, RASAL3, RASGRP1, RASGRP3, RASIP1, RB1, RBM17, RBP7, RBPJ, RCN1, REEP5, RERG, REV3L, RFC2, RFFL, RFTN1, RGCC, RGS16, RGS19, RHBDF2, RHBDL2, RHBDL3, RHOH, RHOJ, RILPL2, RIN2, RIPK2, RIPOR2, RLN2, RNF144B, RNF149, RNF19A, RNF19B, RNF220, ROBO4, RORB, RPA4, RPF2, RPL21, RPLP0, RPN1, RPS23, RPS6KA1, RRAGC, RRM1, RRS1, RSPO1, S100A13, S100A7A, S100A9, S1PR3, SAMD4A, SAMSN1, SAMTOR, SAV1, SCAND1, SCCPDH, SCFD1, SCML1, SDC4, SEC24A, SEC61G, SEC62, SEL1L3, SELENOS, SELL, SERPINA1, SERPINB1, SERPINB7, SERPINB9, SERPINE1, SERPINH1, SETD6, SETX, SF3B2, SFXN2, SGK3, SGPP2, SH2D1B, SH3BP2, SH3BP5, SH3TC1, SIGLEC15, SIGLEC7, SINHCAF, SIPA1L1, SIRPG, SIT1, SKAP2, SLAMF6, SLAMF7, SLC15A4, SLC17A5, SLC22A16, SLC25A13, SLC25A37, SLC29A1, SLC2A14, SLC30A3, SLC36A1, SLC37A1, SLC38A6, SLC38A9, SLC4A1AP, SLC51A, SLC7A7, SLCO2A1, SLCO4A1, SLIT2, SMAGP, SMAP2, SMIM19, SMPDL3A, SNAI3, SNX10, SNX9, SOCS1, SOCS3, SOD1, SOD2, SORBS3, SOX18, SOX7, SP140, SPARC, SPARCL1, SPATS2, SPCS2, SPIB, SPINT2, SPN, SPOCK2, SPRYD3, SQOR, SSR1, STAC3, STAMBPL1, STAP1, STARD3NL, STARD9, STAT1, STK26, STK40, SUB1, SUCNR1, SUN2, SUSD6, SVEP1, TAAR5, TACC1, TAF1D, TAGLN, TANK, TAP1, TAPT1, TAS2R10, TBC1D10C, TCEAL9, TCF3, TCF7, TCL1A, TENT4B, TENT5C, TFRC, TGIF1, THBD, TIE1, TIFA, TIGIT, TIMM10, TIMP3, TLK2, TLR10, TM4SF1, TMC6, TMC8, TMEM127, TMEM132A, TMEM156, TMEM176B, TMEM253, TMEM41A, TMEM51, TMEM88, TNFAIP2, TNFAIP3, TNFAIP6, TNFAIP8, TNFRSF13C, TNFRSF14, TNFRSF17, TNFRSF1B, TNFSF13B, TNFSF15, TNIP1, TNIP3, TNNT2, TOP2A, TPM3, TPX2, TRAF1, TRAF3IP3, TRAM1, TRAM2, TRAPPC12, TRAPPC3, TRAPPC3L, TRAPPC5, TRAT1, TREML2, TREX1, TRIL, TRIM14, TRIM16, TRIM36, TRIM47, TRIM59, TRPV2, TSHZ3, TSPAN18, TTC14, TTC39A, TTLL12, TTYH3, TXN, TXNDC11, TXNDC15, TXNIP, UBA7, UBASH3A, UBD, UBE2G1, UBE2J1, UBE2L6, UBE2S, UBE2T, UBE2Z, UFM1, UGCG, UNC119, UNC45B, UNC5B, UPP1, USHBP1, USP49, UTP15, VAMP2, VAMP5, VCPKMT, VEGFC, VIM, VN1R3, VPREB3, VWDE, WARS1, WDFY4, WIPF2, WNT10A, WNT4, WNT5A, WSCD2, WTAP, WWTR1, XBP1, XCR1, XIRP1, YEATS2, YME1L1, ZBED2, ZBTB17, ZBTB24, ZBTB47, ZC3H12A, ZFHX3, ZFP36L2, ZNF253, ZNF365, ZNF366, ZNF503, ZNF638, ZNF93, ZNRF1, ZWINT
